Paper: PMC11783753
Gene lists read by software from the paper's tables and supplementary files (Rummagene). Names were converted to human gene symbols, whatever the organism studied; row order is not kept.

Column: 10020_2025_Article_1089.nxml-Table_2-DEGs
Genes (20): BCL3, CREB1, IL6, IL6R, IRF3, IRF5, JAK1, JAK2, MAPK1, MAPK3, MAPK8, NFKBIA, SOCS3, SOCS4, STAT1, STAT3, STAT6, TFAP2A, TRAF6, TYK2

Column: 10020_2025_Article_1089.nxml-Table_2-Gene_Symbol
Genes (21): BCL3, CEBPB, CREB1, IL1R1, IL6, IL6R, IRF3, IRF5, JAK1, JAK2, MAPK1, NFKB1, NFKBIA, SOCS3, SOCS4, STAT1, STAT3, STAT6, SYT1, TRAF6, TYK2
